Gene lists read by software from the paper's tables and supplementary files (Rummagene). Names were converted to human gene symbols, whatever the organism studied; row order is not kept.

Genes (7): TH, SLC6A4, DBH, DDC, COMT, MAOA, MAOB
Column: v1.xml-Table_1-Target1

Paper: PMC13590091
